Paper: PMC10253782
Gene lists read by software from the paper's tables and supplementary files (Rummagene). Names were converted to human gene symbols, whatever the organism studied; row order is not kept.

Column: ijms-24-09385.pdf-0-Gene
Genes (10): LEP, APOE, BDNF, IL6, HTT, PSEN1, HSPA4, INS, SP1, SQSTM1
